Source: Rummagene, which extracts columns of genes from supplementary tables. Genes are given as human symbols even where the study used another organism, and not in the table's order.

Genes (24): CCL11, CCL2, CCL22, CCL3, CCL4, CCL5, CCL7, CX3CL1, CXCL1, CXCL10, EGF, FGF2, FLT3LG, IL10, IL13, IL15, IL17A, IL2, IL3, IL4, IL5, IL6, IL7, IL9
Column: main.nxml--Abbreviation; main.nxml--Cytokine
Caption: secreted from each breast cancer cell line relative to the secretion from MCF-10A cells (**Table 4**)  Comparison of cytokine expression between the four breast cancer cell lines and breast non-tumorigenic epithelial cellsMCF-10ATNFαTNFβIFN-α2IFN-γCCL2CCL3CCL4CCL5CCL7CCL11CCL22CXCL1CXCL10CX3CL1IL-1αIL-1βIL-2IL-3IL-4IL-5IL-6IL-7IL-8IL-9IL-10IL-12p40IL-12p70IL-13IL-15IL-17AIL-1RAG-CSFGM-CSFFLT3LsCD40LEGFFGF-2TGFαPDGF-AAPDGF-AB/BBVEGF-A

Paper: PMC6889457
